Gene lists read by software from the paper's tables and supplementary files (Rummagene). Names were converted to human gene symbols, whatever the organism studied; row order is not kept.

Genes (5): C4A, C5, C6, C7, C9
Column: Data_Sheet_2.xls-Result_Table-Assoc_Sample_Loc
Caption: Click here for additional data file

Paper: PMC8832016
